Paper: PMC12367946
Source: Rummagene, which extracts columns of genes from supplementary tables. Genes are given as human symbols even where the study used another organism, and not in the table's order.

Column: 12035_2025_Article_4996.nxml-Table_4-Locus
Genes (14): ANK2, ASXL3, CRLS1, DYRK1A, FYN, GALC, GBA1, HLA-DRB1, MAPT, MBNL2, MIPOL1, SNCA, TMEM163, VAMP4
